Gene lists read by software from the paper's tables and supplementary files (Rummagene). Names were converted to human gene symbols, whatever the organism studied; row order is not kept.

Genes (13): FASTKD5, FBL, FIP1L1, GTF3C1, KIAA1671, MDN1, PSMC4, RNF213, RPS7, SON, TP53, TSC2, UBR5
Column: pone.0259128.s008.xlsx-IPA-Unnamed_43
Caption: study are available from the Massive data repository (https://massive.ucsd.edu) using the identifiers listed in **S5 Table**  Reactome pathways analysis.(XLSX)  Click here for additional data file

Genes (13): FBL, FBXO7, FOXC1, GTPBP4, LTN1, MGA, RPL10, RRP1B, SERPINH1, SRSF3, TSC2, UBR5, UQCRC2
Column: pone.0259128.s008.xlsx-IPA-Unnamed_44
Caption: study are available from the Massive data repository (https://massive.ucsd.edu) using the identifiers listed in **S5 Table**  Reactome pathways analysis.(XLSX)  Click here for additional data file

Genes (14): FBXO7, FIP1L1, GART, HDAC2, MCM3AP, MRPL10, RPL15, RPL23, SERPINH1, SPTLC1, TAF1, TUBA1C, WWP1, XPOT
Column: pone.0259128.s008.xlsx-IPA-Unnamed_45
Caption: study are available from the Massive data repository (https://massive.ucsd.edu) using the identifiers listed in **S5 Table**  Reactome pathways analysis.(XLSX)  Click here for additional data file

Genes (12): FIP1L1, FOXC1, GPN1, HJURP, MDN1, MTHFD1L, RPL18, RPL3, SETX, SRSF3, TCERG1, TUBB3
Column: pone.0259128.s008.xlsx-IPA-Unnamed_46
Caption: study are available from the Massive data repository (https://massive.ucsd.edu) using the identifiers listed in **S5 Table**  Reactome pathways analysis.(XLSX)  Click here for additional data file

Genes (13): FOXC1, GART, GTF2I, HLTF, MGA, MTOR, RPL23, RPS15, SAMHD1, SF3B2, TCP1, TP53, TUBB6
Column: pone.0259128.s008.xlsx-IPA-Unnamed_47
Caption: study are available from the Massive data repository (https://massive.ucsd.edu) using the identifiers listed in **S5 Table**  Reactome pathways analysis.(XLSX)  Click here for additional data file

Genes (12): GART, GBA1, GTF3C1, HNRNPF, MOGS, NASP, RPL3, RPS2, SETX, SLC25A10, TP53, TRO
Column: pone.0259128.s008.xlsx-IPA-Unnamed_48
Caption: study are available from the Massive data repository (https://massive.ucsd.edu) using the identifiers listed in **S5 Table**  Reactome pathways analysis.(XLSX)  Click here for additional data file

Genes (11): GBA1, GPN1, GTPBP4, HNRNPL, MTHFD1L, NCAPD3, RPLP0, SERPINH1, SF3B2, SLC25A11, TSC2
Column: pone.0259128.s008.xlsx-IPA-Unnamed_49
Caption: study are available from the Massive data repository (https://massive.ucsd.edu) using the identifiers listed in **S5 Table**  Reactome pathways analysis.(XLSX)  Click here for additional data file

Genes (11): GPN1, GTF2I, HDAC2, HSD17B12, MTOR, NCAPG2, RPS15, SF3B2, SLC25A6, TUBB3, U2AF2
Column: pone.0259128.s008.xlsx-IPA-Unnamed_50
Caption: study are available from the Massive data repository (https://massive.ucsd.edu) using the identifiers listed in **S5 Table**  Reactome pathways analysis.(XLSX)  Click here for additional data file

Genes (11): GTF2I, GTF3C1, HJURP, IARS2, MYO1D, NCOR1, RPS2, SKP1, SNRNP200, SON, UBR5
Column: pone.0259128.s008.xlsx-IPA-Unnamed_51
Caption: study are available from the Massive data repository (https://massive.ucsd.edu) using the identifiers listed in **S5 Table**  Reactome pathways analysis.(XLSX)  Click here for additional data file

Genes (10): GTF3C1, GTPBP4, HLTF, INCENP, NASP, NUMA1, RPS7, SLC25A6, SON, SPTLC1
Column: pone.0259128.s008.xlsx-IPA-Unnamed_52
Caption: study are available from the Massive data repository (https://massive.ucsd.edu) using the identifiers listed in **S5 Table**  Reactome pathways analysis.(XLSX)  Click here for additional data file

Genes (10): GTPBP4, HDAC2, HNRNPF, INTS1, NCAPD3, NUP153, SERPINH1, SPTLC1, SRRM2, TAF1
Column: pone.0259128.s008.xlsx-IPA-Unnamed_53
Caption: study are available from the Massive data repository (https://massive.ucsd.edu) using the identifiers listed in **S5 Table**  Reactome pathways analysis.(XLSX)  Click here for additional data file

Genes (10): HDAC2, HJURP, HNRNPL, INTS3, NCAPH2, OFD1, SF3B2, SRSF3, SUCLA2, THOC2
Column: pone.0259128.s008.xlsx-IPA-Unnamed_54
Caption: study are available from the Massive data repository (https://massive.ucsd.edu) using the identifiers listed in **S5 Table**  Reactome pathways analysis.(XLSX)  Click here for additional data file

Genes (10): HJURP, HLTF, HSD17B12, INTS5, NCOR1, PDCD11, SLC25A6, TAF1, TCERG1, TP53
Column: pone.0259128.s008.xlsx-IPA-Unnamed_55
Caption: study are available from the Massive data repository (https://massive.ucsd.edu) using the identifiers listed in **S5 Table**  Reactome pathways analysis.(XLSX)  Click here for additional data file

Genes (10): HLTF, HNRNPF, IARS2, IRAK1, NOC3L, PI4KA, SRRM2, TCERG1, TCP1, TSC2
Column: pone.0259128.s008.xlsx-IPA-Unnamed_56
Caption: study are available from the Massive data repository (https://massive.ucsd.edu) using the identifiers listed in **S5 Table**  Reactome pathways analysis.(XLSX)  Click here for additional data file

Genes (9): HACL2, HNRNPF, HNRNPL, IRF2BP1, NONO, POLE, TAF1, THOC2, TUBA1C
Column: pone.0259128.s008.xlsx-IPA-Unnamed_57
Caption: study are available from the Massive data repository (https://massive.ucsd.edu) using the identifiers listed in **S5 Table**  Reactome pathways analysis.(XLSX)  Click here for additional data file

Genes (9): HNRNPL, HSD17B12, INCENP, KIAA1671, NTPCR, POP1, THOC2, TP53, TUBB3
Column: pone.0259128.s008.xlsx-IPA-Unnamed_58
Caption: study are available from the Massive data repository (https://massive.ucsd.edu) using the identifiers listed in **S5 Table**  Reactome pathways analysis.(XLSX)  Click here for additional data file

Genes (9): HSD17B12, IARS2, INTS1, LLGL1, NUMA1, PSMC5, TP53, TSC2, TUBB6
Column: pone.0259128.s008.xlsx-IPA-Unnamed_59
Caption: study are available from the Massive data repository (https://massive.ucsd.edu) using the identifiers listed in **S5 Table**  Reactome pathways analysis.(XLSX)  Click here for additional data file

Genes (10): HACL2, IARS2, INTS3, LTN1, NUP153, RBBP4, TSC2, TUBA1C, TUBB3, U2AF2
Column: pone.0259128.s008.xlsx-IPA-Unnamed_60
Caption: study are available from the Massive data repository (https://massive.ucsd.edu) using the identifiers listed in **S5 Table**  Reactome pathways analysis.(XLSX)  Click here for additional data file

Genes (10): HACL2, INCENP, INTS5, MCM3, OFD1, RNF213, TUBA1C, TUBB3, TUBB6, UBE3C
Column: pone.0259128.s008.xlsx-IPA-Unnamed_61
Caption: study are available from the Massive data repository (https://massive.ucsd.edu) using the identifiers listed in **S5 Table**  Reactome pathways analysis.(XLSX)  Click here for additional data file

Genes (10): INCENP, INTS1, IRAK1, MCM3AP, PDCD11, RPL10, TUBB3, TUBB6, U2AF2, UBR5
Column: pone.0259128.s008.xlsx-IPA-Unnamed_62
Caption: study are available from the Massive data repository (https://massive.ucsd.edu) using the identifiers listed in **S5 Table**  Reactome pathways analysis.(XLSX)  Click here for additional data file

Genes (10): INTS1, INTS3, IRF2BP1, MDN1, PDCD2, RPL32, TUBB6, UBR5, UQCRC2, XPOT
Column: pone.0259128.s008.xlsx-IPA-Unnamed_63
Caption: study are available from the Massive data repository (https://massive.ucsd.edu) using the identifiers listed in **S5 Table**  Reactome pathways analysis.(XLSX)  Click here for additional data file

Genes (7): INTS3, INTS5, KIAA1671, MGA, PELO, RPL9, U2AF2
Column: pone.0259128.s008.xlsx-IPA-Unnamed_64
Caption: study are available from the Massive data repository (https://massive.ucsd.edu) using the identifiers listed in **S5 Table**  Reactome pathways analysis.(XLSX)  Click here for additional data file

Genes (7): INTS5, IRAK1, LLGL1, MOGS, PI4KA, RPLP0, UBE3C
Column: pone.0259128.s008.xlsx-IPA-Unnamed_65
Caption: study are available from the Massive data repository (https://massive.ucsd.edu) using the identifiers listed in **S5 Table**  Reactome pathways analysis.(XLSX)  Click here for additional data file

Genes (7): IRAK1, IRF2BP1, LTN1, MRPL10, POLE, RPS15, UBR5
Column: pone.0259128.s008.xlsx-IPA-Unnamed_66
Caption: study are available from the Massive data repository (https://massive.ucsd.edu) using the identifiers listed in **S5 Table**  Reactome pathways analysis.(XLSX)  Click here for additional data file

Genes (7): IRF2BP1, KIAA1671, MCM3, MTHFD1L, POP1, RPS2, XPOT
Column: pone.0259128.s008.xlsx-IPA-Unnamed_67
Caption: study are available from the Massive data repository (https://massive.ucsd.edu) using the identifiers listed in **S5 Table**  Reactome pathways analysis.(XLSX)  Click here for additional data file

Genes (6): KIAA1671, LLGL1, MCM3AP, MTOR, PRR14L, SAMHD1
Column: pone.0259128.s008.xlsx-IPA-Unnamed_68
Caption: study are available from the Massive data repository (https://massive.ucsd.edu) using the identifiers listed in **S5 Table**  Reactome pathways analysis.(XLSX)  Click here for additional data file

Genes (6): LLGL1, LTN1, MDN1, MYO1D, PSMC4, SENP3
Column: pone.0259128.s008.xlsx-IPA-Unnamed_69
Caption: study are available from the Massive data repository (https://massive.ucsd.edu) using the identifiers listed in **S5 Table**  Reactome pathways analysis.(XLSX)  Click here for additional data file

Genes (6): LTN1, MCM3, MGA, NAP1L1, PSMC5, SERPINH1
Column: pone.0259128.s008.xlsx-IPA-Unnamed_70
Caption: study are available from the Massive data repository (https://massive.ucsd.edu) using the identifiers listed in **S5 Table**  Reactome pathways analysis.(XLSX)  Click here for additional data file

Genes (6): MCM3, MCM3AP, MOGS, NASP, RBBP4, SETX
Column: pone.0259128.s008.xlsx-IPA-Unnamed_71
Caption: study are available from the Massive data repository (https://massive.ucsd.edu) using the identifiers listed in **S5 Table**  Reactome pathways analysis.(XLSX)  Click here for additional data file

Genes (6): MCM3AP, MDN1, MRPL10, NCAPD3, RBM39, SF3B2
Column: pone.0259128.s008.xlsx-IPA-Unnamed_72
Caption: study are available from the Massive data repository (https://massive.ucsd.edu) using the identifiers listed in **S5 Table**  Reactome pathways analysis.(XLSX)  Click here for additional data file

Genes (6): MDN1, MGA, MTHFD1L, NCAPG2, RNF213, SNRNP200
Column: pone.0259128.s008.xlsx-IPA-Unnamed_73
Caption: study are available from the Massive data repository (https://massive.ucsd.edu) using the identifiers listed in **S5 Table**  Reactome pathways analysis.(XLSX)  Click here for additional data file

Genes (6): MGA, MOGS, MTOR, NCAPH2, RPL9, SON
Column: pone.0259128.s008.xlsx-IPA-Unnamed_74
Caption: study are available from the Massive data repository (https://massive.ucsd.edu) using the identifiers listed in **S5 Table**  Reactome pathways analysis.(XLSX)  Click here for additional data file

Genes (6): MOGS, MRPL10, MYO1D, NCOR1, RPLP0, SRRM2
Column: pone.0259128.s008.xlsx-IPA-Unnamed_75
Caption: study are available from the Massive data repository (https://massive.ucsd.edu) using the identifiers listed in **S5 Table**  Reactome pathways analysis.(XLSX)  Click here for additional data file

Genes (6): MRPL10, MTHFD1L, NAP1L1, NOC3L, RPS15, SRSF3
Column: pone.0259128.s008.xlsx-IPA-Unnamed_76
Caption: study are available from the Massive data repository (https://massive.ucsd.edu) using the identifiers listed in **S5 Table**  Reactome pathways analysis.(XLSX)  Click here for additional data file

Genes (6): MT-ATP8, MTOR, NASP, NONO, RPS7, SUCLA2
Column: pone.0259128.s008.xlsx-IPA-Unnamed_77
Caption: study are available from the Massive data repository (https://massive.ucsd.edu) using the identifiers listed in **S5 Table**  Reactome pathways analysis.(XLSX)  Click here for additional data file

Genes (6): MTHFD1L, MYO1D, NCAPD3, NTPCR, SEC16A, TAF1
Column: pone.0259128.s008.xlsx-IPA-Unnamed_78
Caption: study are available from the Massive data repository (https://massive.ucsd.edu) using the identifiers listed in **S5 Table**  Reactome pathways analysis.(XLSX)  Click here for additional data file

Genes (6): MTOR, NAP1L1, NCAPG2, NUMA1, SEC61A1, THOC2
Column: pone.0259128.s008.xlsx-IPA-Unnamed_79
Caption: study are available from the Massive data repository (https://massive.ucsd.edu) using the identifiers listed in **S5 Table**  Reactome pathways analysis.(XLSX)  Click here for additional data file

Genes (6): MYO1D, NASP, NCAPH2, NUP153, SENP3, TICRR
Column: pone.0259128.s008.xlsx-IPA-Unnamed_80
Caption: study are available from the Massive data repository (https://massive.ucsd.edu) using the identifiers listed in **S5 Table**  Reactome pathways analysis.(XLSX)  Click here for additional data file

Genes (6): NAP1L1, NCAPD3, NCOR1, NXF1, SETX, TP53
Column: pone.0259128.s008.xlsx-IPA-Unnamed_81
Caption: study are available from the Massive data repository (https://massive.ucsd.edu) using the identifiers listed in **S5 Table**  Reactome pathways analysis.(XLSX)  Click here for additional data file

Genes (6): NASP, NCAPG2, NOC3L, OFD1, SF3A2, TRMT2A
Column: pone.0259128.s008.xlsx-IPA-Unnamed_82
Caption: study are available from the Massive data repository (https://massive.ucsd.edu) using the identifiers listed in **S5 Table**  Reactome pathways analysis.(XLSX)  Click here for additional data file

Genes (6): NCAPD3, NCAPH2, NONO, PDCD11, SKP1, TRO
Column: pone.0259128.s008.xlsx-IPA-Unnamed_83
Caption: study are available from the Massive data repository (https://massive.ucsd.edu) using the identifiers listed in **S5 Table**  Reactome pathways analysis.(XLSX)  Click here for additional data file

Genes (6): NCAPG2, NCOR1, NTPCR, PDCD2, SLC25A6, TSC2
Column: pone.0259128.s008.xlsx-IPA-Unnamed_84
Caption: study are available from the Massive data repository (https://massive.ucsd.edu) using the identifiers listed in **S5 Table**  Reactome pathways analysis.(XLSX)  Click here for additional data file

Genes (6): NCAPH2, NME1-NME2, NUMA1, PI4KA, SNRNP200, TUBA1C
Column: pone.0259128.s008.xlsx-IPA-Unnamed_85
Caption: study are available from the Massive data repository (https://massive.ucsd.edu) using the identifiers listed in **S5 Table**  Reactome pathways analysis.(XLSX)  Click here for additional data file

Genes (6): NCOR1, NOC3L, NUP153, POLE, SON, TUBB3
Column: pone.0259128.s008.xlsx-IPA-Unnamed_86
Caption: study are available from the Massive data repository (https://massive.ucsd.edu) using the identifiers listed in **S5 Table**  Reactome pathways analysis.(XLSX)  Click here for additional data file

Genes (6): NME1-NME2, NONO, NXF1, PPP1CA, SRRM2, UBE3C
Column: pone.0259128.s008.xlsx-IPA-Unnamed_87
Caption: study are available from the Massive data repository (https://massive.ucsd.edu) using the identifiers listed in **S5 Table**  Reactome pathways analysis.(XLSX)  Click here for additional data file

Genes (6): NOC3L, NTPCR, OFD1, PRR14L, SRSF3, UBR5
Column: pone.0259128.s008.xlsx-IPA-Unnamed_88
Caption: study are available from the Massive data repository (https://massive.ucsd.edu) using the identifiers listed in **S5 Table**  Reactome pathways analysis.(XLSX)  Click here for additional data file

Genes (6): NONO, NUMA1, PDCD11, PSMC5, TAF1, VWA8
Column: pone.0259128.s008.xlsx-IPA-Unnamed_89
Caption: study are available from the Massive data repository (https://massive.ucsd.edu) using the identifiers listed in **S5 Table**  Reactome pathways analysis.(XLSX)  Click here for additional data file

Genes (6): NTPCR, NUP153, PI4KA, RBBP4, TCERG1, WWP1
Column: pone.0259128.s008.xlsx-IPA-Unnamed_90
Caption: study are available from the Massive data repository (https://massive.ucsd.edu) using the identifiers listed in **S5 Table**  Reactome pathways analysis.(XLSX)  Click here for additional data file

Genes (6): NUMA1, NXF1, POLE, RBM39, TCP1, XPOT
Column: pone.0259128.s008.xlsx-IPA-Unnamed_91
Caption: study are available from the Massive data repository (https://massive.ucsd.edu) using the identifiers listed in **S5 Table**  Reactome pathways analysis.(XLSX)  Click here for additional data file

Genes (6): NUP153, OFD1, POP1, RNF213, TICRR, ZC3H11A
Column: pone.0259128.s008.xlsx-IPA-Unnamed_92
Caption: study are available from the Massive data repository (https://massive.ucsd.edu) using the identifiers listed in **S5 Table**  Reactome pathways analysis.(XLSX)  Click here for additional data file

Genes (6): NXF1, PDCD11, PPP1CA, RPL15, TP53, ZNF566
Column: pone.0259128.s008.xlsx-IPA-Unnamed_93
Caption: study are available from the Massive data repository (https://massive.ucsd.edu) using the identifiers listed in **S5 Table**  Reactome pathways analysis.(XLSX)  Click here for additional data file

Genes (5): OFD1, PDCD2, PRR14L, RPL18A, TRO
Column: pone.0259128.s008.xlsx-IPA-Unnamed_94
Caption: study are available from the Massive data repository (https://massive.ucsd.edu) using the identifiers listed in **S5 Table**  Reactome pathways analysis.(XLSX)  Click here for additional data file

Genes (5): PDCD11, PELO, PSMA4, RPL23, TSC2
Column: pone.0259128.s008.xlsx-IPA-Unnamed_95
Caption: study are available from the Massive data repository (https://massive.ucsd.edu) using the identifiers listed in **S5 Table**  Reactome pathways analysis.(XLSX)  Click here for additional data file

Genes (5): PDCD2, PI4KA, PSMC4, RPL3, TUBA1C
Column: pone.0259128.s008.xlsx-IPA-Unnamed_96
Caption: study are available from the Massive data repository (https://massive.ucsd.edu) using the identifiers listed in **S5 Table**  Reactome pathways analysis.(XLSX)  Click here for additional data file

Genes (5): PELO, POLE, PSMC5, RPL32, TUBB3
Column: pone.0259128.s008.xlsx-IPA-Unnamed_97
Caption: study are available from the Massive data repository (https://massive.ucsd.edu) using the identifiers listed in **S5 Table**  Reactome pathways analysis.(XLSX)  Click here for additional data file

Genes (5): PI4KA, POP1, RBBP4, RPL9, TUBB6
Column: pone.0259128.s008.xlsx-IPA-Unnamed_98
Caption: study are available from the Massive data repository (https://massive.ucsd.edu) using the identifiers listed in **S5 Table**  Reactome pathways analysis.(XLSX)  Click here for additional data file

Genes (5): POLE, PPP1CA, RBM39, RPS15, U2AF2
Column: pone.0259128.s008.xlsx-IPA-Unnamed_99
Caption: study are available from the Massive data repository (https://massive.ucsd.edu) using the identifiers listed in **S5 Table**  Reactome pathways analysis.(XLSX)  Click here for additional data file

Genes (5): POP1, PRR14L, RNF213, RPS2, UBE3C
Column: pone.0259128.s008.xlsx-IPA-Unnamed_100
Caption: study are available from the Massive data repository (https://massive.ucsd.edu) using the identifiers listed in **S5 Table**  Reactome pathways analysis.(XLSX)  Click here for additional data file

Genes (5): PPP1CA, PSMA4, RPL10, RPS7, UBR5
Column: pone.0259128.s008.xlsx-IPA-Unnamed_101
Caption: study are available from the Massive data repository (https://massive.ucsd.edu) using the identifiers listed in **S5 Table**  Reactome pathways analysis.(XLSX)  Click here for additional data file

Genes (5): PRR14L, PSMC4, RPL15, RRP1B, UQCRC2
Column: pone.0259128.s008.xlsx-IPA-Unnamed_102
Caption: study are available from the Massive data repository (https://massive.ucsd.edu) using the identifiers listed in **S5 Table**  Reactome pathways analysis.(XLSX)  Click here for additional data file

Genes (5): PSMA4, PSMC5, RPL18, SAMHD1, VWA8
Column: pone.0259128.s008.xlsx-IPA-Unnamed_103
Caption: study are available from the Massive data repository (https://massive.ucsd.edu) using the identifiers listed in **S5 Table**  Reactome pathways analysis.(XLSX)  Click here for additional data file

Genes (5): PSMC4, PSMD10, RPL18A, SEC16A, WWP1
Column: pone.0259128.s008.xlsx-IPA-Unnamed_104
Caption: study are available from the Massive data repository (https://massive.ucsd.edu) using the identifiers listed in **S5 Table**  Reactome pathways analysis.(XLSX)  Click here for additional data file

Genes (5): PSMC5, RBBP4, RPL23, SENP3, XPOT
Column: pone.0259128.s008.xlsx-IPA-Unnamed_105
Caption: study are available from the Massive data repository (https://massive.ucsd.edu) using the identifiers listed in **S5 Table**  Reactome pathways analysis.(XLSX)  Click here for additional data file

Genes (5): PSMD10, RBM39, RPL3, SERPINH1, ZC3H11A
Column: pone.0259128.s008.xlsx-IPA-Unnamed_106
Caption: study are available from the Massive data repository (https://massive.ucsd.edu) using the identifiers listed in **S5 Table**  Reactome pathways analysis.(XLSX)  Click here for additional data file

Genes (5): RBBP4, RNF213, RPL32, SETX, ZNF629
Column: pone.0259128.s008.xlsx-IPA-Unnamed_107
Caption: study are available from the Massive data repository (https://massive.ucsd.edu) using the identifiers listed in **S5 Table**  Reactome pathways analysis.(XLSX)  Click here for additional data file

Genes (162): AARS2, ABT1, ACTB, AHDC1, ALDH18A1, AQR, ARAF, ARF4, ARHGAP39, ATP2A2, ATP5F1C, ATXN10, AURKB, BRCA1, BZW1, CDC42EP1, CDCA8, CDKN2A, CNP, COPB1, COQ8A, COQ8B, CSNK2B, DDB1, DDX20, DGKE, DHX15, DNA2, DNAJA3, DNAJB2, DVL2, DYNLT1, EARS2, ECT2, EEF1A1, ESYT2, EXOC1, EXOSC10, FAHD2A, FASTKD5, FBL, FBXO7, FIP1L1, FOXC1, GART, GBA1, GPN1, GTF2I, GTF3C1, GTPBP4, HACL2, HDAC2, HJURP, HLTF, HNRNPF, HNRNPL, HSD17B12, IARS2, INCENP, INTS1, INTS3, INTS5, IRAK1, IRF2BP1, KIAA1671, LLGL1, LTN1, MCM3, MCM3AP, MDN1, MGA, MOGS, MRPL10, MT-ATP8, MTHFD1L, MTOR, MYO1D, NAP1L1, NASP, NCAPD3, NCAPG2, NCAPH2, NCOR1, NME1-NME2, NOC3L, NONO, NTPCR, NUMA1, NUP153, NXF1, OFD1, PDCD11, PDCD2, PELO, PI4KA, POLE, POP1, PPP1CA, PRR14L, PSMA4, PSMC4, PSMC5, PSMD10, RBBP4, RBM39, RNF213, RPL10, RPL15, RPL18, RPL18A, RPL23, RPL3, RPL32, RPL9, RPLP0, RPS15, RPS2, RPS7, RRP1B, SAMHD1, SEC16A, SEC61A1, SENP3, SERPINH1, SETX, SF3A2, SF3B2, SKIC2, SKP1, SLC25A10, SLC25A11, SLC25A6, SNRNP200, SON, SPTLC1, SRRM2, SRSF3, SUCLA2, TAF1, TCERG1, TCP1, THOC2, TICRR, TOR1AIP2, TP53, TRABD, TRMT2A, TRO, TSC2, TUBA1C, TUBB3, TUBB6, U2AF2, UBE3C, UBR5, UQCRC2, VWA8, WWP1, XPOT, ZC3H11A, ZNF566, ZNF629
Column: pone.0259128.s008.xlsx-Sheet1-ABT1
Caption: study are available from the Massive data repository (https://massive.ucsd.edu) using the identifiers listed in **S5 Table**  Reactome pathways analysis.(XLSX)  Click here for additional data file

Genes (218): AATF, ACAT1, ACTB, ACTC1, ARID4A, ARID4B, ATP5F1A, ATP5F1B, ATP5IF1, BAHCC1, BASP1, BCLAF1, BRD2, BRMS1, BTF3, BTF3L4, C11orf58, C1QBP, C1orf35, C1orf52, CACTIN, CAD, CALU, CBX3, CBX5, CCT3, CDC37, CETN2, CKB, CLTC, CPSF2, CPSF3, CPSF6, CPSF7, DCTPP1, DDX3X, DDX41, DDX46, DEK, DLST, DPY30, DYNC1H1, DYNC1LI1, ECHS1, ECI1, EEF1A1, EEF2, EIF1AX, EIF4B, EIF5A, EIF5B, ENO1, ERH, FBL, FOXK1, GAPDH, GCN1, GDI2, GLO1, GNL1, GPI, GRWD1, H1-10, H1-4, H2AC18, H2AX, H2AZ1, H2BC11, H2BC12, H2BC17, H2BC18, H4C16, HDAC1, HDAC2, HDGF, HMGA1, HMGB1, HMGB2, HNRNPA1, HNRNPA2B1, HNRNPAB, HNRNPD, HNRNPF, HNRNPH1, HNRNPH3, HNRNPK, HNRNPLL, HNRNPM, HNRNPU, HRNR, HSP90AA1, HSP90AB1, HSP90B1, HSPA1B, HSPA8, HSPA9, HSPD1, ING1, ING2, KHSRP, LGALS3BP, LRRC47, LUC7L, LUC7L2, LUC7L3, MATR3, MCM3, MDH2, MFAP1, MIF, MRTO4, MSH6, MTREX, NACA, NIPSNAP1, NONO, NOP56, NOP58, NPM1, NUCKS1, NUCLEOLIN, NUDT21, P4HB, PCBP1, PCBP2, PDCD6, PDHB, PDIA4, PFN1, PHGDH, PKM, PPAN-P2RY11, PPIA, PPIB, PPIL4, PPM1G, PQBP1, PRDX1, PRDX2, PRKDC, PSAP, PSMC4, PSMD2, PTGES3, PUF60, RBBP4, RBBP7, RBM39, RCC2, RCN2, RPL10, RPL17, RPL22, RPL23, RPLP0, RPLP1, RPLP2, RPS27A, RPS28, RPSA, RUVBL1, RUVBL2, SAE1, SAP130, SAP30, SAP30L, SCAF4, SF3B2, SF3B4, SIN3A, SIN3B, SINHCAF, SLC25A5, SNRNP70, SNRPA, SNRPB, SNRPC, SNRPD1, SNRPD2, SNRPD3, SNRPE, SNRPF, SNRPG, SPTAN1, SPTBN1, SRRT, SRSF1, SRSF2, SRSF3, SRSF5, SRSF7, SRSF9, SUB1, SUCLG1, SUDS3, SUPT5H, TCOF1, TIMM50, TNRC18, TOP1, TPI1, TPR, TSR1, TUBA1B, TUBB, TUBB2B, TUBB3, TUBB4B, TUBB6, TUBG1, TUFM, U2AF1, U2AF2, UTP25, WBP11, YWHAE, YWHAZ, ZC3H4
Column: pone.0259128.s010.xlsx-BRMS1_SCL-Unnamed_0; pone.0259128.s010.xlsx-BRMS1_SCL-Unnamed_30
Caption: tag alone. A total of 15 purifications were completed and 5085 prey proteins identified (**S1 File**)  (XLSX)  Click here for additional data file

Paper: PMC8598058 (part 2 of 6)
